Paper: PMC11919676
Source: Rummagene, which extracts columns of genes from supplementary tables. Genes are given as human symbols even where the study used another organism, and not in the table's order.

Column: fnut-12-1537357.nxml-Table_1-Formula_F; fnut-12-1537357.nxml-Table_10-Formula
Genes (6): F7, F5, ATP5PF, F8, F3, F2

Column: fnut-12-1537357.nxml-Table_6-Formula_F; fnut-12-1537357.nxml-Table_7-Code; fnut-12-1537357.nxml-Table_8-Code; fnut-12-1537357.nxml-Table_9-Code
Genes (7): F2, F7, ATP5PF, F8, DNASE1L3, F5, F3
